Paper: PMC10288729
Gene lists read by software from the paper's tables and supplementary files (Rummagene). Names were converted to human gene symbols, whatever the organism studied; row order is not kept.

Column: 12859_2023_Article_5389.pdf-0-UniProt_ID
Genes (9): UBD, MIDN, UBL7, ELOB, UBB, UBC, ISG15, SUMO3, IQUB
